Source: Rummagene, which extracts columns of genes from supplementary tables. Genes are given as human symbols even where the study used another organism, and not in the table's order.

Genes (5): ARID1A, FGFR2, MTOR, PIK3CA, PTEN
Column: cro-2025-0018-0001-545068.nxml-Table_1-Unnamed_0

Paper: PMC12007909
